Paper: PMC9633291
Source: Rummagene, which extracts columns of genes from supplementary tables. Genes are given as human symbols even where the study used another organism, and not in the table's order.

Column: CAS-113-3787-s001.docx-1-Name
Caption: F. nucleatum negative CRC samples (Fn− CRC) and paired paracancerous samples (Fn− control) (Table **S1**)  Tables S1‐S4  Click here for additional data file
Genes (10): MAP2K4, METTL14, ALKBH5, YTHDF2, GAPDH, WTAP, FTO, YTHDF1, VIRMA, METTL3
